Paper: PMC3728810
Source: Rummagene, which extracts columns of genes from supplementary tables. Genes are given as human symbols even where the study used another organism, and not in the table's order.

Column: tm-05-05.nxml--Gene
Caption: cardiomyocyte as cytoskeletal proteins, myofilament proteins and ion channels. Mitochondrial defects have also been identified(**Table 1**)  Dilated Cardiomyopathy (DCM): genes mutated in DCM.The most common genes mutated in DCM and the proteins that they codified for. Modified from: Hershberger RE, Morales A, Siegfried JD. Clinical and Genetic Issues in Dilated Cardiomyopathy: a Review for Genetics Professionals. Genet Med 2010; 12(11): 655–67ACTCDESSGCDMYH7TNNT2TPM1TTNVCLMYBPC3MLP/CSRP3ACTN2PLNZASP/LDB3MYH6ABCC9TNNC1titin-cap TCAPTNNI3EYA4TMPOPSEN1/2CRYABPDLIM3MYPNLAMA4ILKRBM20LMNASCN5ADMD
Genes (26): MYH7, ACTC1, MYH6, LMNA, DMD, ACTN2, TTN, ILK, RBM20, PLN, SGCD, SCN5A, LAMA4, VCL, TNNT2, TPM1, PDLIM3, ABCC9, DES, EYA4, TNNC1, TMPO, MYBPC3, CRYAB, TNNI3, MYPN
